Paper: PMC7012712
Source: Rummagene, which extracts columns of genes from supplementary tables. Genes are given as human symbols even where the study used another organism, and not in the table's order.

Column: v1.xml-Table_2-Unnamed_0; v1.xml-Table_3-Unnamed_0
Genes (6): CCL2, CHI3L1, HAVCR1, IL18, LCN2, UMOD
